Paper: PMC6329311
Gene lists read by software from the paper's tables and supplementary files (Rummagene). Names were converted to human gene symbols, whatever the organism studied; row order is not kept.

Column: fimmu-09-02899.nxml--Molecule
Caption: blood cells (RBC) were removed from spleens using 2 ml RBC lysis buffer for **1**  Antibodies for Flow CytometryCCR6CCR9CD122CD127CD3CD4CD44CD45.2CD69CXCR5IFNγIL-10IL-17AIL-21IL-22IL-4IL-9RPD-1TNFαα4β7
Genes (13): IL10 CCR9 CCR6 CD4 CXCR5 IL2RB IL7R IL9R CD44 IL4 IL22 CD69 IL17A
